Paper: PMC9114762
Source: Rummagene, which extracts columns of genes from supplementary tables. Genes are given as human symbols even where the study used another organism, and not in the table's order.

Column: fgene-13-871164.nxml--Module
Genes (13): INSIG1 HLA-E GBP1 IFIT3 GBP5 CD27 IFITM1 RPS28 ACTG1 MT-CYB MT-CO1 IL4I1 MT-ND3
